Source: Rummagene, which extracts columns of genes from supplementary tables. Genes are given as human symbols even where the study used another organism, and not in the table's order.

Genes (5): C4A, C6, CD1A, CD2, SLC25A5
Column: fneur-08-00662.nxml--Level
Caption: We identified 2**1**  Clinical details and MRI-sequence of the patients with SCI included in the studyC4C6T9T11T3T5T6T10

Paper: PMC5732216
